Paper: PMC11116262 (part 1 of 2)
Source: Rummagene, which extracts columns of genes from supplementary tables. Genes are given as human symbols even where the study used another organism, and not in the table's order.

Column: 10875_2024_1726_MOESM4_ESM.xlsx-CVID_N_vs_Control-ensembl_gene_id; 10875_2024_1726_MOESM4_ESM.xlsx-CVID_N_vs_Control-hgnc_symbol
Genes (19): ADAMTS7, ARRB2, ASCC2, DEFB136, DPEP1, GPX8, ID4, JRK, MYSM1, PLAAT3, POMZP3, REX1BD, S100A14, SERPINF1, SETDB1, SLC6A19, TDP2, TRIM5, ZFYVE19

Column: 10875_2024_1726_MOESM4_ESM.xlsx-CVID_IEL_vs_Control-ensembl_gene_id; 10875_2024_1726_MOESM4_ESM.xlsx-CVID_IEL_vs_Control-hgnc_symbol
Genes (11): ACOT7, AGAP1, CHN2, EDC3, FYB1, GRB10, HK2, HLA-DPA1, SH3GLB1, SLC6A19, SLMAP

Column: 10875_2024_1726_MOESM4_ESM.xlsx-Celiac_vs_Control-ensembl_gene_id
Genes (105): ACP4, ADGRB2, AMACR, ANKRD11, ARRB2, BARX2, BBS4, BCAR3, C13orf46, C3orf70, CACUL1, CCDC167, CCR6, CCRL2, CD68, CENPV, CEP112, CFL1, CHN2, CRACD, CYFIP2, DCUN1D4, DDI2, DEF6, DNM2, DNMBP, DSG2, EIF2B3, EPHB3, ETV4, FANCC, FDX1, FGFR3, FHL2, FOXB1, FOXP1, FRMD1, GIGYF1, GON4L, GRB10, GRHL1, GSX2, GTSF1L, HMGCS2, HNF4A, INSR, JDP2, JRK, KIF26A, LIMS1, LNX2, LPCAT3, LRBA, LRRC28, LRRC4, MAU2, MMD, MOGAT2, MTIF3, MTRR, MYL10, NBEAL2, NDRG1, NFYB, NLK, NR1H4, PDGFRA, PGM1, PHF19, PIP4K2A, PLA2R1, PNPLA7, PPARGC1A, PPP2R5D, PRKAR1A, RIPOR3, RMI2, SAXO1, SBNO2, SLC19A1, SLC1A5, SLC2A9, SLC39A5, SLC52A1, SLC6A19, SLC7A10, SMCO1, SNRK, SNX18, SP140, SRSF10, STAT1, THAP12, TOR1B, TRIO, TSLIG1, TXNIP, UBN1, VGLL4, WBP4, WDR91, WDR97, ZFAND3, ZNF76, ZNF91

Column: 10875_2024_1726_MOESM4_ESM.xlsx-Celiac_vs_Control-hgnc_symbol
Genes (106): ACP4, ADGRB2, AMACR, ANKRD11, ARRB2, BARX2, BBS4, BCAR3, C13orf46, C3orf70, CACUL1, CCDC167, CCR6, CCRL2, CD68, CENPV, CEP112, CFL1, CHN2, CRACD, CYFIP2, DCUN1D4, DDI2, DEF6, DNM2, DNMBP, DSG2, DUSP14, EIF2B3, EPHB3, ETV4, FANCC, FDX1, FGFR3, FHL2, FOXB1, FOXP1, FRMD1, GIGYF1, GON4L, GRB10, GRHL1, GSX2, GTSF1L, HMGCS2, HNF4A, INSR, JDP2, JRK, KIF26A, LIMS1, LNX2, LPCAT3, LRBA, LRRC28, LRRC4, MAU2, MMD, MOGAT2, MTIF3, MTRR, MYL10, NBEAL2, NDRG1, NFYB, NLK, NR1H4, PDGFRA, PGM1, PHF19, PIP4K2A, PLA2R1, PNPLA7, PPARGC1A, PPP2R5D, PRKAR1A, RIPOR3, RMI2, SAXO1, SBNO2, SLC19A1, SLC1A5, SLC2A9, SLC39A5, SLC52A1, SLC6A19, SLC7A10, SMCO1, SNRK, SNX18, SP140, SRSF10, STAT1, THAP12, TOR1B, TRIO, TSLIG1, TXNIP, UBN1, VGLL4, WBP4, WDR91, WDR97, ZFAND3, ZNF76, ZNF91

Column: 10875_2024_1726_MOESM5_ESM.xlsx-common_DMC-hgnc_symbol
Genes (188): ABCA9, ACAD8, ADAM19, ADAM28, ADSS2, AIFM3, AMOTL2, AMY2B, ANKRD11, ANKRD55, AQP3, ARHGEF3, ARNT, ATP2B4, ATP8A1, BANF1, BCL6, BLVRA, BPIFC, BRAT1, BRF2, BTG3, C14orf93, C4BPB, C6orf132, CALCOCO2, CARD11, CCDC88A, CDC25B, CDK11B, CERS2, CFAP221, CGGBP1, CIMAP1C, CLDN19, COG3, COL17A1, COPB1, CSH2, CST3, CST9, CUL7, CYB5R2, CYFIP1, DCPH1, DNMT1, DOK5, DYNC1I2, DYRK1B, EBF2, EIF2A, EIF4G1, EIF4H, EPS8L2, ERLIN2, ERMAP, FAXC, FGD6, FGF12, FKBP11, FNDC10, GAB4, GH2, GLYAT, GNB1L, GRIN2A, GSTA3, H1-7, HTR3E, IBTK, IFRD1, IL10, ING1, INPP5B, INTS2, IPO13, KLF12, KRABD3, KRTAP2-3, LACTB, LGALS8, LIMS2, LIN7B, LIPK, LRCH3, LRRN3, LYPD8, MAGEA1, MAST4, MED26, MEGF9, MRPS18B, MTDH, MTMR3, MYLK2, MYO18B, MYO5B, NAGLU, NEIL2, NLRP3, NUBP2, OASL, OCIAD2, OR10A6, OR5B21, OR8G5, OTX1, PACSIN1, PAK6, PCOLCE2, PDE2A, PDLIM4, PEAK3, PIGZ, PIWIL2, PLA2G1B, PLA2G2C, PLEKHF2, PODNL1, PSD3, PSMD3, PSMD4, PTBP1, PTP4A3, PTPN14, PUM1, PYGO1, RALGDS, RANBP17, RBFA, RIPK4, RNF169, RNF6, RRP8, RTP3, S1PR1, SAA2, SCAMP5, SCCPDH, SCD, SCYL1, SERP2, SGTB, SLAMF9, SLC25A6, SLC38A7, SLC45A2, SLC9D1, SMIM38, SNX19, SOS2, SPINK13, SPRTN, SRP9, STAC3, STMP1, TBC1D32, TDP1, TFF1, TGFBRAP1, TIFAB, TIMELESS, TMEM106A, TMEM214, TMEM217, TMEM40, TMEM41B, TNNI2, TPGS2, TRAPPC2B, TSKU, UBE2J1, UBR1, UGT2A1, UNC45B, USB1, USP33, VANGL1, WASL, WFS1, XAF1, YARS1, ZBTB49, ZDHHC3, ZNF445, ZNF683, ZNF74, ZNF813

Column: 10875_2024_1726_MOESM6_ESM.xlsx-CVID_N_vs_Control-ensembl_gene_id; 10875_2024_1726_MOESM6_ESM.xlsx-CVID_N_vs_Control-hgnc_symbol
Genes (16): ADAMTS7, ASCC2, DEFB136, DPEP1, GPX8, ID4, MYSM1, PLAAT3, POMZP3, REX1BD, S100A14, SERPINF1, SETDB1, TDP2, TRIM5, ZFYVE19

Column: 10875_2024_1726_MOESM6_ESM.xlsx-CVID_IEL_vs_Control-ensembl_gene_id; 10875_2024_1726_MOESM6_ESM.xlsx-CVID_IEL_vs_Control-hgnc_symbol
Genes (8): ACOT7, AGAP1, EDC3, FYB1, HK2, HLA-DPA1, SH3GLB1, SLMAP

Column: 10875_2024_1726_MOESM6_ESM.xlsx-Celiac_vs_Control-ensembl_gene_id
Genes (100): ACP4, ADGRB2, AMACR, ANKRD11, BARX2, BBS4, BCAR3, C13orf46, C3orf70, CACUL1, CCDC167, CCR6, CCRL2, CD68, CENPV, CEP112, CFL1, CRACD, CYFIP2, DCUN1D4, DDI2, DEF6, DNM2, DNMBP, DSG2, EIF2B3, EPHB3, ETV4, FANCC, FDX1, FGFR3, FHL2, FOXB1, FOXP1, FRMD1, GIGYF1, GON4L, GRHL1, GSX2, GTSF1L, HMGCS2, HNF4A, INSR, JDP2, KIF26A, LIMS1, LNX2, LPCAT3, LRBA, LRRC28, LRRC4, MAU2, MMD, MOGAT2, MTIF3, MTRR, MYL10, NBEAL2, NDRG1, NFYB, NLK, NR1H4, PDGFRA, PGM1, PHF19, PIP4K2A, PLA2R1, PNPLA7, PPARGC1A, PPP2R5D, PRKAR1A, RIPOR3, RMI2, SAXO1, SBNO2, SLC19A1, SLC1A5, SLC2A9, SLC39A5, SLC52A1, SLC7A10, SMCO1, SNRK, SNX18, SP140, SRSF10, STAT1, THAP12, TOR1B, TRIO, TSLIG1, TXNIP, UBN1, VGLL4, WBP4, WDR91, WDR97, ZFAND3, ZNF76, ZNF91

Column: 10875_2024_1726_MOESM6_ESM.xlsx-Celiac_vs_Control-hgnc_symbol
Genes (101): ACP4, ADGRB2, AMACR, ANKRD11, BARX2, BBS4, BCAR3, C13orf46, C3orf70, CACUL1, CCDC167, CCR6, CCRL2, CD68, CENPV, CEP112, CFL1, CRACD, CYFIP2, DCUN1D4, DDI2, DEF6, DNM2, DNMBP, DSG2, DUSP14, EIF2B3, EPHB3, ETV4, FANCC, FDX1, FGFR3, FHL2, FOXB1, FOXP1, FRMD1, GIGYF1, GON4L, GRHL1, GSX2, GTSF1L, HMGCS2, HNF4A, INSR, JDP2, KIF26A, LIMS1, LNX2, LPCAT3, LRBA, LRRC28, LRRC4, MAU2, MMD, MOGAT2, MTIF3, MTRR, MYL10, NBEAL2, NDRG1, NFYB, NLK, NR1H4, PDGFRA, PGM1, PHF19, PIP4K2A, PLA2R1, PNPLA7, PPARGC1A, PPP2R5D, PRKAR1A, RIPOR3, RMI2, SAXO1, SBNO2, SLC19A1, SLC1A5, SLC2A9, SLC39A5, SLC52A1, SLC7A10, SMCO1, SNRK, SNX18, SP140, SRSF10, STAT1, THAP12, TOR1B, TRIO, TSLIG1, TXNIP, UBN1, VGLL4, WBP4, WDR91, WDR97, ZFAND3, ZNF76, ZNF91

Column: 10875_2024_1726_MOESM7_ESM.xlsx-CVID_N_vs_Control-hgnc_symbol
Genes (2176): AADAC, AADACL3, AAK1, AAMP, ABCA9, ABCB9, ABCC1, ABCC10, ABCC11, ABCC9, ABCD4, ABHD17C, ABLIM3, ABO, ABR, ABRACL, ABRAXAS1, ABTB3, ACACB, ACAP1, ACBD3, ACIN1, ACOT12, ACOT13, ACOX2, ACP5, ACP7, ACSF2, ACSM6, ACSS3, ACTN3, ACTR10, ACVR1, ACVR2B, ACVRL1, ACY1, ACYP1, ACYP2, ADAM19, ADAM20, ADAM28, ADAM29, ADAM8, ADAMTS10, ADAMTS14, ADAMTS7, ADAMTSL3, ADAMTSL4, ADAP1, ADAT3, ADCK2, ADCK5, ADCY10, ADCY4, ADCYAP1R1, ADD1, ADGRD1, ADGRD2, ADGRE2, ADGRF3, ADGRG3, ADGRL4, ADH4, ADM2, ADTRP, AEBP2, AFAP1, AFG2B, AGGF1, AGMAT, AGO2, AGRN, AHDC1, AHNAK2, AHRR, AIF1, AIF1L, AIPL1, AIRIM, AJM1, AKAP8L, AKIRIN1, AKR1B10, AKR7A2, AKR7L, ALDH1A2, ALG12, ALG14, ALG2, ALKBH7, ALOX12, ALOX12B, ALOX5AP, ALPL, AMBN, AMIGO1, AMMECR1L, AMOTL2, AMZ1, ANAPC1, ANAPC2, ANKLE2, ANKRD11, ANKRD2, ANKRD53, ANKRD60, ANKRD63, ANKRD9, ANPEP, ANTXR1, ANXA6, ANXA9, AOAH, AOC1, AP1M2, AP2B1, AP3B2, APBB1, APBB2, APEH, APOBEC3B, APOBEC3H, APOC4, APOD, APOH, APOL3, AQP12A, ARC, ARHGAP27, ARHGAP30, ARHGAP40, ARHGDIA, ARHGEF18, ARHGEF19, ARHGEF2, ARHGEF3, ARHGEF7, ARL4D, ARMH4, ARNT, ARPC1B, ARPC2, ARRB2, ARRDC2, ARTN, ARVCF, ASB15, ASIC1, ASPSCR1, ATF4, ATG2B, ATP2A3, ATP2C1, ATP5F1B, ATP5MC2, ATP5MJ, ATP6V0A2, ATP6V0E2, ATP6V1B1, ATP6V1E2, AUH, AVEN, AXIN1, AXL, B3GALT5, B3GALT6, B3GLCT, B3GNT2, B3GNT3, B3GNT5, B3GNT8, B4GALT2, B4GALT3, BACE1, BAIAP2, BANF1, BATF2, BBOF1, BBOX1, BCAR3, BCAT1, BCL2L10, BCL2L14, BEST1, BEST2, BEST3, BHLHA15, BHLHE40, BICRAL, BIK, BIN3, BIRC5, BLK, BLTP3B, BMERB1, BMPER, BNIP5, BORCS5, BPIFB2, BPIFC, BPNT1, BRAT1, BSND, BST1, BTBD17, BTBD18, BTN2A2, BTNL9, BTRC, BUD23, C10orf143, C10orf88, C11orf65, C11orf96, C12orf43, C14orf180, C14orf93, C17orf78, C19orf53, C1orf141, C1orf159, C1orf174, C1orf198, C21orf58, C2CD2, C2orf72, C4BPA, C4orf50, C6orf132, C7orf57, C9, C9orf153, CA11, CA14, CABP1, CABP7, CACNB2, CACNG4, CACNG7, CADM1, CALM1, CALML6, CALR3, CAMK1, CAMK1D, CAMKV, CAND2, CANT1, CAPG, CAPN12, CAPN2, CAPRIN1, CARD10, CARD11, CARD14, CARD9, CARMIL1, CASP8AP2, CASQ1, CASR, CASTOR1, CBFA2T3, CBFB, CCDC117, CCDC12, CCDC124, CCDC149, CCDC154, CCDC166, CCDC167, CCDC197, CCDC61, CCDC66, CCDC74B, CCDC86, CCDC88C, CCL16, CCL21, CCL23, CCL25, CCL5, CCN1, CCN3, CCNB2, CCNY, CCR10, CCR5, CCSER2, CCT2, CCT7, CD14, CD226, CD248, CD27, CD300A, CD300E, CD320, CD3E, CD5, CD7, CD74, CD86, CD8B2, CDADC1, CDC25B, CDC25C, CDC27, CDC42BPG, CDC5L, CDH23, CDH5, CDH7, CDIN1, CDIP1, CDK11B, CDKN1A, CDKN3, CDS2, CDSN, CDT1, CDYL2, CEACAM21, CEBPE, CELF2, CELF5, CELSR2, CELSR3, CENATAC, CENPK, CENPM, CENPO, CEP104, CEP20, CERS1, CERS2, CES5A, CFAP107, CFAP161, CFAP210, CFAP90, CFHR1, CFL1, CGN, CGREF1, CHAC1, CHCHD10, CHD4, CHD6, CHFR, CHIA, CHID1, CHMP6, CHPF2, CHRAC1, CHRDL2, CHRM5, CHRNA6, CHRNA7, CIB2, CIDEB, CIMAP1C, CIMAP2, CIMIP4, CIMIP5, CINP, CIROZ, CLASRP, CLCN7, CLCNKA, CLCNKB, CLDN19, CLDN20, CLDN3, CLEC17A, CLEC4M, CLIC4, CLIP3, CLMB, CLPSL1, CLRN1, CLTA, CLTCL1, CLYBL, CMC2, CMIP, CMKLR2, CMPK1, CNBD2, CNDP1, CNIH3, CNN1, CNN3, CNTN1, CNTN2, COA4, COIL, COL18A1, COL5A3, COL9A1, COL9A3, COMMD2, COPB1, COPE, COPG1, COPG2, COPS3, COQ10A, COQ5, COQ6, CORO6, CORO7, CORT, COX20, COX6B1, COX7B2, CPA4, CPB2, CPE, CPN2, CPNE2, CPNE4, CPNE9, CPT1B, CPVL, CPXM1, CRABP2, CRB2, CREB3L3, CRELD2, CREM, CRHBP, CRHR2, CRK, CRKL, CROCC2, CRTAP, CRTC1, CRY2, CRYBB2, CRYBG2, CRYM, CSAD, CSF1R, CSH1, CSH2, CSMD1, CSRP2, CST3, CST9, CTDP1, CTSC, CTSF, CTSH, CTU1, CUEDC1, CUL7, CXCL11, CYB5D2, CYB5R3, CYB5R5, CYBA, CYP24A1, CYP2B6, CYP2C9, CYP2D6, CYRIA, CYTL1, DAAM2, DAB2, DAB2IP, DAGLA, DAGLB, DAPK3, DBI, DBN1, DCAF12, DCAF13, DCANP1, DCC, DCLK2, DCPH1, DCPS, DCST2, DDOST, DDR2, DDX41, DDX55, DEDD, DEFB119, DEFB135, DEFB136, DEK, DEMA1, DENND2D, DENND4C, DENND6B, DEPDC1, DERL1, DERL2, DFFB, DGKG, DGKZ, DGLUCY, DGUOK, DHFR, DHRS13, DHRS3, DHRS7C, DHX30, DHX58, DIAPH1, DIDO1, DIMT1, DIO2, DIPK1A, DIPK1B, DIRAS3, DISC1, DIXDC1, DLEU7, DLGAP3, DLK2, DMAP1, DMBT1, DMKN, DNAH1, DNAH14, DNAI2, DNAJB1, DNAJB13, DNAJB4, DNAJC5, DNASE1, DNLZ, DNMT3A, DNMT3B, DNMT3L, DNPH1, DOT1L, DPPA2, DPY19L1, DPYSL3, DRAM1, DRAXIN, DRC11L, DRC7, DRD1, DRICH1, DTD1, DTNB, DTX1, DTYMK, DUSP14, DUSP29, DUSP4, DUSP8, DYRK1B, DYRK2, DYSF, E2F6, ECH1, ECHDC3, ECRG4, EDAR, EDN1, EDN2, EDNRA, EEF1A2, EEF2K, EEF2KMT, EFCAB10, EFCAB8, EFHD1, EFNA1, EGFR, EHBP1L1, EIF1AD, EIF2AK2, EIF3F, EIF4E3, EIF4G1, ELAC2, ELAVL1, EME1, EMP1, ENPP7, ENTR1, EOGT, EPHA10, EPHX1, EPPK1, EPS8L2, ERCC1, ERH, ERI1, ERICH1, ERMAP, ERVW-1, ESPNL, ESRRB, ESYT3, ETFBKMT, ETS2, ETV3L, ETV4, ETV5, EVI5, EVI5L, EVL, EXOC1L, EXOSC1, EXOSC10, EXOSC3, EXTL2, F13B, FAAP100, FAAP24, FADD, FAM107A, FAM110A, FAM163B, FAM167A, FAM168B, FAM170B, FAM180B, FAM181A, FAM186B, FAM187A, FAM187B, FAM227A, FAM25A, FAM3C, FAM50B, FAM78A, FAM91A1, FANCA, FAS, FAT3, FAT4, FBLIM1, FBLN2, FBXO25, FBXO48, FBXW10B, FCER2, FCHO1, FCRL1, FCRL2, FCRLA, FFAR2, FGD3, FGD4, FGF21, FGFR3, FGFR4, FGFRL1, FHIP1B, FHL5, FIRRM, FIZ1, FLNC, FLYWCH1, FMN1, FMN2, FMNL2, FNDC3A, FOCAD, FOSB, FOXE3, FOXJ2, FOXK2, FOXO6, FPGS, FPR3, FRMD4A, FRMD8, FUOM, FXYD5, GABRB3, GABRP, GADD45B, GADD45G, GAL3ST1, GAL3ST3, GALNT6, GAMT, GAP43, GARIN1B, GAS2L3, GBA1, GBA3, GBP5, GCNT7, GDA, GET1, GFI1B, GFRA4, GGCT, GGPS1, GGT5, GGT7, GH2, GIGYF1, GIMAP4, GIPC3, GIT1, GJA3, GJB6, GJC1, GK3, GLI2, GLI4, GLRA1, GLRX3, GLRX5, GLT8D2, GLYCTK, GMCL2, GMEB2, GNA11, GNAT1, GNB3, GNG12, GNPDA2, GNPTAB, GNS, GOLGA3, GOLGA6A, GORASP2, GP2, GPA33, GPATCH2L, GPBAR1, GPD2, GPER1, GPR132, GPR146, GPR148, GPR157, GPR3, GPR35, GPR4, GPR6, GPRC5A, GPRC5B, GPT2, GRAMD1A, GREP1, GRHL3, GRHPR, GRIA1, GRIA2, GRID2IP, GRIFIN, GRINA, GRN, GRXCR2, GSK3A, GSPT1, GSTA1, GSTA3, GSTM2, GSTM5, GTF2H1, GTF2H3, GTF2H4, GTPBP1, GUCA2B, GZMH, GZMM, H1-7, H3-3A, HAAO, HAL, HAO2, HAUS3, HAUS5, HAUS6, HBE1, HCLS1, HDAC10, HDLBP, HEBP1, HFE, HGFAC, HIC1, HINFP, HKDC1, HLA-C, HLA-DQB2, HLA-G, HMBS, HMOX1, HNRNPAB, HOMER2, HOMER3, HOOK2, HPCAL1, HPS4, HRH1, HRH2, HS3ST2, HSD17B1, HSPA12A, HSPA12B, HSPA2, HSPA5, HTD2, HTR1D, HTR3E, HTR5A, HUNK, IBSP, IBTK, ICAM1, ICAM4, ID4, IDI1, IFI27L1, IFIT1B, IFIT2, IFNK, IFNL2, IFRD1, IFT88, IGFBP1, IGFBP2, IGFBP4, IGSF23, IGSF6, IL10, IL12RB2, IL17RC, IL17RD, IL17RE, IL19, IL1RAP, IL1RN, IL21R, IL22RA1, IL33R, IL4R, IL6, IL7R, ILDR1, INCENP, INHBE, INMT, INO80, INPP4A, INPP5E, INPP5F, INS, INTS1, INTS5, INTS6, IPO13, IPO7, IPPK, IQCJ-SCHIP1, IQGAP2, IRF4, IRF6, IRGC, IRGM, IRX1, IRX4, ISG15, ISG20, ISLR2, ITGA11, ITGB6, ITIH2, ITLN1, JAKMIP1, JMJD8, JOSD1, JOSD2, JRK, KALRN, KANK2, KANK4, KANSL3, KASH5, KAT2B, KAT5, KATNAL1, KCNG1, KCNIP2, KCNIP3, KCNIP4, KCNJ16, KCNK18, KCNN3, KCNQ1, KCP, KCTD11, KCTD14, KCTD4, KCTD6, KDM2B, KDM3B, KDM4F, KHK, KIAA0040, KIAA0232, KIAA0513, KIAA0930, KIAA1614, KIDINS220, KIF19, KIF25, KIF27, KIFC3, KIR2DS2, KIR2DS4, KIR3DL2, KIR3DL3, KIRREL1, KLF3, KLHDC7B, KLHDC8A, KLHL2, KLHL24, KLHL30, KLK13, KLK3, KLK4, KLK6, KLK8, KLRD1, KLRF2, KMO, KNTC1, KPNA2, KRABD3, KRT14, KRT16, KRT2, KRT32, KRT36, KRT38, KRT5, KRT6A, KRT6C, KRT7, KRT72, KRT9, KRTAP1-5, KRTAP10-1, KRTAP10-2, KRTAP12-2, KRTAP12-4, KRTAP2-3, KRTAP2-4, KRTAP25-1, KRTAP29-1, KRTAP3-2, KRTAP4-7, KRTAP5-3, KRTCAP3, KRTDAP, KSR1, LACRT, LACTB, LAMB3, LAMC3, LAPTM5, LBP, LBX2, LCN9, LDB3, LDHAL6A, LENEP, LEUTX, LGALS14, LGALS16, LGALS8, LGI1, LGI2, LGR6, LHFPL5, LHFPL7, LHX8, LIG1, LILRA4, LILRB1, LILRB3, LIME1, LIPA, LIPK, LLPH, LMBR1, LMNTD1, LMO3, LMO7, LPAR2, LPCAT1, LPCAT3, LPIN1, LRCH1, LRP8, LRRC15, LRRC18, LRRC3, LRRC32, LRRC3C, LRRC4, LRRC40, LRRC4B, LRRC61, LRRC75B, LRRC8B, LRRIQ3, LRRIQ4, LRTM1, LSM14B, LTK, LUZP1, LY6D, LY6H, LY9, LYAR, LYLDT1, LYN, LYNX1-SLURP2, LYPD6B, LYSMD3, LYSMD4, LZTR1, LZTS1, LZTS3, MAB21L4, MAK, MAMDC2, MAMSTR, MAN2A2, MANSC1, MAP3K21, MAP3K9, MAPK10, MAPK13, MAPK14, MAPK7, MAPK8IP1, MAPT, MARCHF1, MARCHF2, MARCHF5, MAST3, MAT2B, MATN4, MCAT, MCF2L, MCFD2, MCRIP2, MCRS1, MDFI, ME2, MEAF6, MEAK7, MED1, MED10, MEF2B, MEGF9, MET, METTL18, METTL3, METTL5, MFAP3L, MFRP, MGARP, MGRN1, MIA3, MIB2, MILR1, MINK1, MISO1, MKRN1, MKRN2, MLH3, MLLT10, MLNR, MLX, MMD2, MMP1, MMP13, MMP23B, MMP25, MOB3C, MOBP, MON1B, MOV10L1, MPHOSPH6, MPND, MPP4, MPZL1, MPZL2, MRGPRX1, MRGPRX4, MROH7, MROH8, MRPL11, MRPL3, MRPL36, MRPL39, MRPL41, MRPL42, MRPS10, MRPS12, MRPS18B, MRTO4, MS4A10, MSANTD4, MSI1, MSI2, MSLN, MSRB1, MT1A, MT1B, MT1F, MT3, MTCH2, MTFMT, MTMR14, MTMR3, MTO1, MTPN, MTRES1, MUC22, MUC6, MUCL3, MXI1, MYADML2, MYBPC3, MYCT1, MYF6, MYH11, MYH7, MYL5, MYO15A, MYO15B, MYO18B, MYO1B, MYO1G, MYO3B, MYOC, MYOZ3, MYSM1, MZF1, N4BP2, NAB1, NAB2, NACAD, NADSYN1, NAGLU, NANOS3, NARF, NARS2, NAV1, NBEAL2, NCAPD2, NCAPH, NCCRP1, NCKAP1L, NDEL1, NDRG4, NDUFB4, NDUFS3, NECAB2, NECAP2, NEDD8-MDP1, NEIL2, NEK10, NEU3, NEURL1B, NEURL4, NFASC, NFATC1, NFATC2, NFIX, NFKBIL1, NFYC, NGB, NGEF, NGFR, NHP2, NICOL1, NIFK, NIPA1, NKX6-2, NKX6-3, NLE1, NLRC4, NLRP1, NLRP7, NME1, NME3, NME5, NMS, NOBOX, NOL11, NOMO2, NOP2, NOP56, NOS1AP, NOS2, NOTCH2, NOTUM, NOXA1, NPAS1, NPC1, NPC1L1, NPDC1, NPEPL1, NPIPA3, NPIPA5, NPIPB5, NPIPB6, NPM2, NPM3, NPNT, NPPC, NQO1, NR1I2, NR2F1, NR2F6, NR3C1, NREP, NSFL1C, NSG2, NSMCE4A, NSUN2, NSUN4, NT5DC3, NT5DC4, NTAQ1, NTF3, NTMT1, NTN5, NTSR1, NUBP2, NUDCD3, NUP188, NUP205, NUP214, NUP43, NUTM2A, NVL, NXNL1, NXT1, OASL, OBP2B, OCIAD2, ODF4, OGDH, OGG1, OLFML3, OOSP2, OOSP4B, OPCML, OPN1SW, OPN4, OPN5, OPRK1, OPRL1, OR10A6, OR11L1, OR12D2, OR13C3, OR13C4, OR1C1, OR1F1, OR1L8, OR2B11, OR2C3, OR2T4, OR2V2, OR2W3, OR4K14, OR4K3, OR51E2, OR51M1, OR51Q1, OR52B4, OR5BS1, OR5M9, OR5T2, OR6K6, OR6S1, OR6Y1, OR7A5, OR8B4, OR8K5, ORAI2, ORM2, ORMDL1, OS9, OSBP2, OSBPL1A, OSBPL2, OSBPL3, OSBPL5, OSM, OTUB2, OTULINL, OTX1, OXER1, OXT, P2RX2, P2RX4, P2RY11, P4HA2, PABPN1L, PACSIN3, PAEP, PAK6, PALM, PALM3, PAPOLG, PARD6A, PARS2, PASK, PATL1, PAX8, PBLD, PC, PCDHA2, PCDHGA12, PCDHGA2, PCGF3, PCK1, PCOLCE2, PCYT1A, PCYT2, PDE2A, PDE5A, PDE7B, PDE8A, PDLIM2, PDPN, PDXK, PDXP, PEAK3, PEBP4, PECAM1, PERM1, PET117, PEX11G, PGAM5, PGGHG, PGLYRP2, PGLYRP3, PGM2, PGPEP1, PHACTR3, PHC1, PHC2, PHF14, PHF19, PHKG1, PHKG2, PI4K2B, PIGH, PIGW, PIGZ, PIK3R1, PIK3R4, PIK3R5, PIM3, PITRM1, PIWIL2, PKD1L3, PKIG, PKLR, PKP1, PLA2G1B, PLA2G4B, PLA2G6, PLAUR, PLCD3, PLCL2, PLD6, PLEKHF2, PLEKHG5, PLEKHH3, PLEKHM2, PLEKHS1, PLGRKT, PLPP7, PLRG1, PLXNC1, PLXND1, PMM1, PNLDC1, POFUT1, POGLUT1, POLDIP2, POLE3, POLH, POLI, POLN, POLR1E, POLR2L, POLR3C, POMT1, PON2, POR, POTEB3, POU2AF1, POU5F1, PPARG, PPDPF, PPDPFL, PPFIA4, PPFIBP2, PPIA, PPIG, PPIH, PPL, PPM1H, PPP1R11, PPP1R16A, PPP1R16B, PPP2R2C, PPP2R2D, PPP2R5B, PPP2R5D, PPP4R3A, PRAME, PRAMEF17, PRAP1, PRB3, PRDM10, PRDM11, PRDM16, PRDM6, PRDX3, PREP, PRKACG, PRKAR1A, PRL, PRLH, PRMT3, PRMT7, PRND, PROKR2, PROP1, PRPF3, PRR14, PRR5, PRRC1, PRRT1B, PRSS21, PSAPL1, PSD, PSEN1, PSEN2, PSG6, PSG9, PSMA7, PSMB4, PSMB8, PSMC5, PSMD3, PSMD4, PSMD8, PSME3IP1, PSMF1, PSPN, PSTPIP2, PTAFR, PTBP1, PTCD3, PTGDS, PTGIR, PTGR1, PTGR3, PTGS1, PTPA, PTPN1, PTPN14, PTPN3, PTPN7, PUS10, PWWP2B, PYGM, QPCTL, QRFP, QTGAL, RAB17, RAB19, RAB24, RAB38, RAB6A, RAB8B, RABAC1, RABEP2, RABL2A, RACGAP1, RAD21L1, RAD52, RAE1, RAET1E, RAET1G, RAMACL, RANBP17, RAP1A, RAPGEF3, RAPSN, RARRES2, RASD1, RASGEF1B, RASGRF1, RASGRP3, RASIP1, RASL11B, RASSF2, RAX2, RBFA, RBL2, RBM19, RBM39, RCC2, RDH13, REC8, RELA, REPIN1, RERG, REXO1, RFC1, RFESD, RFLNA, RFNG, RFPL2, RFX4, RGL4, RGPD8, RGS3, RHBDF1, RHBG, RHEB, RHOBTB2, RHOH, RHOT2, RIF1, RIMS1, RIN1, RINT1, RIPK4, RLBP1, RMND1, RNASE10, RNASE4, RNASEL, RND1, RNF114, RNF123, RNF157, RNF166, RNF187, RNF32, RNF44, ROPN1B, RPAIN, RPAP1, RPGRIP1, RPL27, RPL3, RPL37, RPL38, RPS14, RPS27L, RPS6KA2, RPS9, RPUSD2, RRBP1, RTF2, RTP3, RUFY4, RYR3, S100A14, S1PR3, SAA2, SAAL1, SACK1C, SAMD14, SAMD3, SAMD8, SAMD9L, SAPCD1, SARS2, SATB2, SBSN, SCAI, SCAMP5, SCAND3, SCARA5, SCCPDH, SCD, SCD5, SCG3, SCGB1A1, SCGB1D1, SCN1A, SCN4A, SCUBE2, SCYGR1, SCYGR3, SCYGR6, SDC1, SDCBP2, SDHAF1, SDHAF2, SDK1, SEC11C, SEC14L5, SEC14L6, SEC16A, SEC16B, SEC23A, SEC23IP, SEC61A1, SEC61G, SEL1L, SELE, SELENOS, SELENOT, SEMA3D, SEMA4B, SEMA4D, SEPTIN14, SEPTIN4, SEPTIN9, SERF2, SERINC2, SERP1, SERPINA1, SERPINA11, SERPINA5, SERPINA9, SERPINB2, SERPING1, SERTM1, SETX, SEZ6L, SFXN1, SGF29, SGSM2, SH2D1B, SH3D19, SH3RF2, SHANK1, SHCBP1L, SHD, SHISA2, SHISA7, SHISA8, SHISAL1, SHQ1, SHROOM3, SIAH2, SIGLEC1, SIGLEC12, SIGLEC8, SIRPA, SKA1, SKA2, SLAMF7, SLAMF9, SLC12A3, SLC13A3, SLC16A12, SLC16A5, SLC17A7, SLC18B1, SLC19A1, SLC20A2, SLC22A12, SLC22A14, SLC22A23, SLC22A5, SLC24A4, SLC25A1, SLC25A10, SLC25A25, SLC25A26, SLC26A1, SLC27A1, SLC27A4, SLC27A5, SLC2A10, SLC2A14, SLC2A9, SLC35D1, SLC35F2, SLC35F5, SLC35F6, SLC35G3, SLC38A2, SLC38A7, SLC39A12, SLC39A13, SLC39A5, SLC41A3, SLC43A1, SLC45A2, SLC46A1, SLC47A1, SLC49A3, SLC4A1, SLC4A11, SLC4A2, SLC5A6, SLC5A9, SLC66A2, SLC6A11, SLC6A2, SLC6A9, SLC7A13, SLC7A5, SLC7A9, SLC9D1, SLCO5A1, SLIT2, SLK, SLURP1, SLURP2, SLX4IP, SMAD3, SMARCAD1, SMARCD2, SMARCD3, SMCO3, SMCR8, SMG7, SMIM12, SMIM13, SMIM35, SMIM39, SMIM43, SMOX, SMPD3, SMTN, SMTNL2, SMUG1, SMURF2, SMYD2, SNAI3, SNF8, SNRNP40, SNRPN, SNTN, SNUPN, SNX10, SNX27, SNX30, SNX31, SOAT1, SOCS6, SOD2, SORBS1, SOST, SOX13, SP140L, SP6, SPAAR, SPACA3, SPATA19, SPATA2, SPATA31G1, SPATA9, SPATC1, SPEN, SPG21, SPHK2, SPIB, SPINK7, SPMIP10, SPMIP6, SPMIP8, SPOUT1, SPPL2C, SPRED1, SPRY4, SRARP, SRCIN1, SREK1IP1, SRRD, SSH1, SSTR3, SSUH2, ST20-MTHFS, ST6GAL1, STAB1, STAC3, STAG3, STAP2, STARD7, STAT3, STAT5A, STAT6, STAU2, STEAP1B, STH, STK31, STK32C, STMN1, STMN4, STMP1, STON1-GTF2A1L, STON2, STOX1, STRADA, STRADB, STX1B, STX2, STX5, STXBP6, SUCO, SUFU, SULT1A1, SULT1A2, SULT2B1, SULT6B1, SUMO3, SUN1, SUN2, SUPT5H, SUSD2, SUSD3, SVIL, SVOPL, SYNDIG1L, SYNM, SYNRG, SYT5, SYTL3, TAF12, TAFA3, TAGAP, TAMALIN, TAMM41, TANGO2, TAPBPL, TARBP2, TAS1R1, TAS2R19, TAS2R46, TASOR, TATDN1, TBATA, TBC1D10C, TBC1D16, TBC1D28, TBC1D3H, TBC1D7, TBPL1, TBX1, TBX3, TBXAS1, TCF19, TCF23, TCF4, TCF7, TCOF1, TDP2, TDRD1, TEAD3, TENT4A, TENT5A, TERF1, TEX19, TEX50, TFAP2C, TFAP4, TFB1M, TFDP1, TFF1, TFF2, TFRC, TGFBRAP1, TGIF1, TH, THAP4, THBS2, THEM4, THEM5, THNSL2, THUMPD2, TICAM1, TIE1, TIGD2, TIGIT, TIMELESS, TIMM17A, TIMM50, TIMP2, TINCR, TJAP1, TJP3, TLK2, TLN1, TLR2, TLR4, TM9SF1, TMC4, TMC6, TMCC3, TMED3, TMEM125, TMEM128, TMEM150C, TMEM160, TMEM170A, TMEM176A, TMEM179, TMEM181, TMEM201, TMEM204, TMEM210, TMEM214, TMEM217, TMEM218, TMEM229B, TMEM232, TMEM235, TMEM236, TMEM25, TMEM255B, TMEM40, TMEM41B, TMEM45A, TMEM52, TMEM63A, TMEM63B, TMEM65, TMEM70, TMEM86A, TMIE, TMIGD3, TMPRSS2, TMPRSS6, TMPRSS9, TMTC4, TMX2, TNFAIP8, TNFRSF10D, TNFRSF17, TNFRSF18, TNFRSF1A, TNFRSF25, TNFSF15, TNIP2, TNNI2, TNR, TNS1, TOB2, TOM1L1, TOMM40, TOMM5, TOMM7, TOPAZ1, TOR1B, TOR2A, TOX2, TP53AIP1, TP53I11, TP53I3, TP53INP2, TP53TG5, TPCN1, TPCN2, TPD52, TPD52L1, TPM4, TPRN, TPSB2, TPSG1, TRAF3, TRAF7, TRAK1, TRAPPC2L, TRAPPC6A, TRAPPC8, TRIB2, TRIB3, TRIM16, TRIM21, TRIM36, TRIM54, TRIM56, TRIM6, TRIM65, TRIM66, TRIM72, TRMT10B, TRNT1, TROAP, TRPC3, TRPC4AP, TRPM5, TRPV3, TSKU, TSNARE1, TSPAN11, TSPAN32, TSPAN33, TSPAN9, TSPEAR, TSTD3P, TTBK1, TTC13, TTC34, TTC39C, TTC7A, TTC9B, TTLL1, TTLL11, TTLL12, TTR, TULP1, TUSC1, TUT7, TXK, TXLNB, TXNDC11, TXNDC2, TXNDC5, TYRO3, UBA52, UBA7, UBALD1, UBALD2, UBAP1, UBASH3A, UBE2D3, UBE2I, UBE2J1, UBE2N, UBE2O, UBQLN4, UBR1, UBR3, UBXN10, UBXN11, UCK1, UCN2, UGT1A3, UGT1A8, UGT3A2, UHRF2, UMODL1, UNC13D, UNC45A, UNC45B, UNC93B1, UQCC4, USP1, USP28, USP31, USP33, USPL1, UTS2, UVSSA, VAMP4, VANGL1, VAT1, VAV1, VDAC2, VEGFA, VOPP1, VPS13C, VPS53, VRK3, VSIG8, VSX1, VWA5B2, VWCE, WBP1, WBP1L, WDFY1, WDR31, WDR43, WDR5, WDR53, WDR7, WDR81, WFDC1, WIPI2, WNT10A, WNT3A, XPNPEP1, XTBD1, XXYLT1, YJU2B, YWHAG, ZBED5, ZBP1, ZBTB14, ZBTB20, ZBTB34, ZBTB46, ZBTB49, ZBTB7B, ZBTB8B, ZC3H18, ZDBF2, ZDHHC23, ZDHHC5, ZFAND2A, ZFC3H1, ZFP90, ZFPM1, ZFTRAF1, ZFYVE19, ZG16B, ZIC1, ZIK1, ZKSCAN1, ZKSCAN7, ZNF10, ZNF100, ZNF135, ZNF175, ZNF181, ZNF200, ZNF202, ZNF213, ZNF227, ZNF24, ZNF280B, ZNF331, ZNF33B, ZNF345, ZNF394, ZNF396, ZNF415, ZNF416, ZNF445, ZNF473, ZNF480, ZNF507, ZNF514, ZNF517, ZNF525, ZNF554, ZNF555, ZNF565, ZNF619, ZNF628, ZNF671, ZNF682, ZNF683, ZNF714, ZNF718, ZNF74, ZNF749, ZNF761, ZNF777, ZNF778, ZNF813, ZNF816-ZNF321P, ZNF83, ZNF852, ZNF91, ZNRF3, ZP2, ZP3, ZSCAN18, ZSCAN31, ZSCAN5A, ZSCAN5B, ZSCAN9, ZSWIM9, ZXDC
